Paper: PMC11293371
Gene lists read by software from the paper's tables and supplementary files (Rummagene). Names were converted to human gene symbols, whatever the organism studied; row order is not kept.

Column: v1.xml-Table_1-RNA-binding_protein
Genes (33): SRSF10 KHDRBS1 RBM4 G3BP2 YBX1 SAMD4A SRSF1 FUS CNOT4 PABPN1 HNRNPLL ESRP2 U2AF2 TARDBP HNRNPH2 HNRNPC HNRNPA2B1 ANKHD1 PABPC5 TIA1 SRSF2 RBM6 RBM5 HNRNPA1 PTBP1 RALY SART3 SNRPA RBM42 PABPC1 CPEB4 ZC3H14 DAZAP1
